Gene lists read by software from the paper's tables and supplementary files (Rummagene). Names were converted to human gene symbols, whatever the organism studied; row order is not kept.

Genes (1510): MPRIP RNH1 SIRT1 DAPK1 ACTC1 DEK MYO1E CNN3 ZC3H4 BAG5 IQCN EGR2 TUBA4A LDLR SAV1 MYL12B TOP1 CASZ1 ARID3A CREBBP CDK5R2 DCUN1D3 TNFRSF10B TSEN15 KCNS3 EPC2 AGAP3 SMOX SLFN12 NFKB2 PACSIN2 SHROOM2 SNN ULK1 GAB1 KCTD5 MAN2A1 NSMF FOXP1 PLK3 KLF11 POLH BARD1 G3BP2 KDM5B ARL4A JMJD1C THRSP ATP1B1 DIXDC1 SPTY2D1 TCEAL1 DIMT1 PNPLA8 GNA13 KIAA1217 HNRNPA0 KIAA1549 CDK5R1 N4BP3 NET1 ATP2B1 NCEH1 WDR20 SS18L1 STRN3 CASS4 RECQL5 HIVEP2 UBE2S SPRY1 EMC7 EPHB4 IKZF5 JAG2 PKP2 BTBD6 HPCAL1 GNB1 CAVIN1 GIT1 WDFY2 TFRC RBM28 GRK2 ZNF668 ERRFI1 DDIT4 RUNX1T1 PPP1R10 NAMPT NEDD4 ARID4B CBLB ACOT7 MT2A GPAT4 RANBP1 EBP BCL7A PHOSPHO1 LRATD1 SBNO1 RASA4 LIMK1 ACVR2B PTGES THBS1 GDF6 TUFT1 SERPINH1 CEP68 CLK1 XPO4 MAFK DAAM1 NFIX SFXN3 ATG16L1 SKP2 AKAP9 ACIN1 KSR1 PDIA4 LSM4 EHD1 TMEM86A TMEM248 CCND3 KMT2C CNOT6L HOXA9 PPARD SNAI1 MRC2 SGTA POLR2A AFF4 MCC MUSK MARCHF7 TP53 BDKRB2 GAS1 NR1D2 EIF4E2 KDM6B PNPLA2 SUN2 SYAP1 DCBLD1 SAP30 CDC42EP4 ZBTB8A ZFP36L1 ZNF703 WIPF3 DCLRE1A ARPC5 HNMT DUSP10 AHCTF1 RASA3 RNF168 GLUL LAPTM4A BTN2A1 YY1 KANK2 RICTOR BRF1 PALMD XIRP1 TSPAN33 ADAMTSL4 ZC3H12A SCN5A USP18 TBC1D25 SPRED1 MTMR4 CKB CNP XBP1 A4GALT CYRIA ICOSLG ARHGAP12 DEPDC7 ANKRD1 KRT80 OSGIN2 BAG3 SH3GL1 CDC45 CUZD1 FNIP2 RGS3 JOSD1 THAP7 C1orf198 ZBTB18 RHOB PTPN14 C7 DUSP6 PIM1 BCAR3 NFE2L1 GAS2L1 GEM CDK9 PRICKLE1 LUZP1 RRBP1 ZNF579 TGFB2 VEZF1 NEXN TGFB1 JDP2 NNMT GPRC5B INSIG1 GGNBP2 UBAC2 ABHD17B THUMPD2 GRAMD2B PLEC SLC20A2 PHC2 ANKS1A DAPK3 UBL4A C2orf69 MECP2 CENPC PDZRN3 ARHGAP21 TENM3 MXD3 MYH6 FAM53B EBF3 USF1 PDE10A ARPC5L TMEM87A SAFB2 ANXA1 OSGIN1 LRIG1 AGO2 CDC14A PHLDB1 SLC1A3 ASS1 WBP1L FLNC AFAP1 ZNF672 NACAD CITED2 PDCD7 CEP85L IRF2 FOSL2 SRSF2 ARFGAP1 ZFC3H1 SLC66A2 C1GALT1 ID2 WIPF1 RUBCNL PPIF NINJ1 STX4 SBDS CARD19 ITGB5 GDI1 RBM38 SRF PIP5K1C CEMIP2 UBTF CDC37L1 TP53RK SORT1 JUN TMEM182 LRPAP1 NR2F2 NDP DNTTIP1 NFKBIZ ENO2 ATOSA USP12 IRS2 DYRK1A NT5DC3 MNT TP53BP2 WDR47 SCAF11 ATP1B4 NFATC1 CSK MEX3A USP36 CARD10 SNAI2 OPHN1 BBS10 SH3BP5 SOX9 FGFR4 SCAF8 P4HB KIF5B AGPAT3 ALDH1B1 KIAA0513 CREM SMAD1 MYC PDLIM7 RIN1 TNRC6B ANXA2 REPIN1 MOB2 RASL10A FBXL3 MAP3K7 GPRC5A CTSL CCDC88C ARRB2 LYAR MYO10 KCTD10 USP25 DAB2IP ISCU DYRK2 CEBPB MYPN PER1 MAST4 H3-3B ARRDC3 KLF2 SELPLG IRS1 POM121 ARL4C MT1X ARPP21 ARHGAP29 KCNB1 WTIP MAST2 PMP22 TET1 DYNLL2 SYNPO2L CBX8 FAM131C SLC7A5 UBE2J1 AKAP8L FAM174A SCD BRD1 STX1A CCNF TANGO2 RAD21 WNT9A ZBTB21 BAZ2A FHL3 OXSR1 NUMBL NR3C1 BBC3 NFIL3 RRAS2 RAPGEF5 JARID2 ZFX CDK4 IGF2R GZF1 SHROOM3 MEF2A RNF41 LMTK1 CCN2 GLS ZNF106 STX5 KRT86 CHIC2 PRDM4 TUBB2A PXDC1 MYH1 RTL6 HIVEP3 RBM20 SQSTM1 NECTIN3 TLR4 ENTPD7 TGIF1 DDX3X PPARGC1A ARID5A HES6 TRMT2A CHMP1B CORO7 MKNK2 MAP4K3 STAT3 ERBB3 PLEKHG2 MBP SPAG9 SSTR5 RNF6 PLEKHH3 SH3PXD2A ZNF622 SIRAL2 HEXIM1 CLCC1 E2F7 KLF13 PRR16 SH2B3 TSC22D2 OSBPL5 IGF1 STXBP1 CDR2L ETF1 TBL2 SETDB2 LONRF1 TLCD5 PADI2 TBL1XR1 FERMT2 SLC16A10 FAM13B NRXN2 GTPBP1 PTDSS2 CCNL1 IP6K3 PRPF38B BMF MICALL2 NBR1 SCN4A FZR1 IRAK2 PLEKHF2 SWAP70 LMOD3 WEE1 URB1 PKD2 GADD45A SIPA1L3 CHST15 ZMIZ1 CEBPD RINL TRIM63 TRIM62 RAD23B ARVCF WDR82 WDR70 TMEM41B WDR6 HSPA2 SMAD6 EIF4H MARK4 PPTC7 WDR1 AXIN2 PALM2AKAP2 RASD2 BCL2L11 CDC42EP1 P2RY6 PSG11 EEIG1 LRRC8A ELL2 TMSB4X CHD1 CPEB2 GDF15 NF1 CHSY1 MAPKAPK2 MSL1 QPCTL CFL2 POR MYLK2 LIMK2 ENDOD1 ARL4D BCL6 KCNF1 TSHZ3 RTN4 SLC25A44 B3GALT2 LCAT SHISA2 TGIF2 ARHGEF3 CHAMP1 CHD3 CNN2 ASB6 JRK TAF13 PLXNA3 EPG5 PUM3 RPL27 RFTN1 ZNFX1 RUSC2 MYCL TIMM22 WWTR1 TPM4 PRUNE1 PML TNFRSF25 SSX2IP WBP2 ATG14 TMUB2 TPX2 CXXC5 RNF38 TRIM38 DACT1 GABARAPL1 CARHSP1 LIPG MRNIP ZNF507 RNF144B HAS2 PDGFB NHERF1 UBTD1 UHRF1 AJUBA STOML1 C3orf52 CTDSP2 PLPP3 TBX15 RBM33 LMO7 CXCL12 IRF2BPL INTS12 PDE4B HDAC9 SUPT20H ODC1 RSRC2 ECE1 PANX1 TNIP1 SIK1 AKR1C3 CAMSAP1 VPS26C TUBB4B ZDHHC3 LRRC1 PISD CAV2 HSPB3 TTLL10 RIMOC1 SPSB1 IFRD1 SRFBP1 BAG2 RDH11 CERKL SREK1IP1 PLD1 NFKBIA MEX3B BACH1 LCMT2 LIMS1 VSIR RNF19A ITPRID2 DAB2 KLHL40 CBX4 TRIB2 MAP3K2 MYH7 CHD2 ERGIC1 CSPG4 DDAH1 EFHD2 KCTD15 KPNA4 SNX18 PPP1R3B HERPUD2 E2F4 ACOT11 ALAD PTPN21 WNT5A PDE4DIP STING1 CSRNP1 RHOQ EIF4A1 POLR3E RARA TET2 EPDR1 SYNE1 ABL1 JPH2 STARD7 VASN COG2 ZNF462 SGTB ZNF556 DNAJB5 CHMP6 CCDC88A CLDN5 SLC41A2 NABP1 SEMA3B ZYX NOL11 PZP DCAF4 LGR4 RRS1 EGR1 PPM1K CMIP KCNIP3 SURF4 HNRNPUL1 CD36 MB21D2 SH2B2 KANK1 ITGA4 NECTIN1 PAX8 NT5C2 FBRSL1 IGFBP3 PLK2 ACVR1 MXI1 FSTL3 TRIM59 RGCC KIAA0232 CDC42SE1 KIF2A MAT2A AMD1 SIAH2 TRIM8 MTSS1 MTA2 TOB1 ZMYND8 ZBTB38 TCEAL9 PTEN WASF2 RFLNB MCAM APPBP2 DVL1 GNL1 CDKN1C LDHA CDK17 EXOSC7 ANP32A OLFML3 TP53BP1 GAB2 PCDH18 HDGF DTWD1 NKX3-2 EEPD1 LMNA LZTS1 CRKL SLC6A8 MBNL2 THBD LIFR SMAD5 GDNF KMT2E SINHCAF TIGD5 TMCC2 E2F8 SEMA4C PNPLA5 ABCD1 PDCD2 TACC1 RUNX1 SFRP1 CEP170 ARFGAP3 RGMB RALGDS HSPA5 SAP30BP SAMTOR RNF126 RERG ZBTB46 MTMR12 ANGEL1 NPLOC4 NPC1 MET LPIN1 IFFO2 SEMA3F RXRA NEDD9 SLK TUBG1 KIF1B KPRP JUNB UNC5B ATP8B1 PTGFRN SLC35E3 GSDME PDGFC DHX35 HCN2 MIDEAS FGL2 ADARB1 KCNN3 RBSN VAMP2 AKAP1 SKI TP53I11 GNAZ KLHDC2 RASSF7 DLL1 PPP2R5B TMBIM1 CRY2 KLF9 BOC RAB28 SLC25A25 MYOD1 TTN DSTYK EXOSC9 ZNF696 SRSF3 RBMXL1 CYBRD1 CSTF2T LATS2 RAB33B TASOR2 ING1 MEF2C HDAC7 U2AF1 AMOTL2 LRRC8B HR ASB5 FBXL4 NFIC DKK1 CILK1 XIRP2 BAZ2B MLLT6 STARD13 PMAIP1 ALKBH5 RASGEF1B ITPK1 DNAJB2 WDR5 HEATR1 CTDP1 PNMA1 FLRT2 ICMT ACTN1 TCP11L2 MUS81 NXF1 BCAR1 USP13 TBC1D5 TTYH3 RERE FAM167A BTBD3 PICALM EGLN3 PRELID1 ZNF217 PPP1R13B AMMECR1 SIRPA HEATR6 NFKB1 DLC1 PTMA FAM20C ZNF646 KLF5 RNF19B PDP1 CASP3 STK24 PLPP1 CTTNBP2NL DUSP14 KCNQ4 SMC3 LZTS2 PALLD NUMA1 ZBTB4 IQCE TMEM51 JUP ZC3H7A MREG GOLGA7B HMGB1 IMPA2 FBXL22 URGCP DENND2B CKAP2 FLCN ZCCHC14 TSC22D1 FILIP1 RASD1 MICAL2 ANKRD13D WDR3 SKIL PRKAR1A NAV3 RAI1 TERT SLC12A7 GATAD2A ZEB2 DIO2 HMG20A DGCR6 TRAFD1 ADRB2 SLC25A28 STK17B NAB2 MYH9 NUP50 ACTB MAP1A OXER1 PPP1R15A PKP1 CXCR4 PER2 TBC1D12 AHDC1 MFHAS1 POFUT2 FOXP4 DCLK2 EEF2K MEPCE SLN USP11 SLC12A4 CAMKK1 AMER1 SLC1A4 ITPRIPL2 GADD45B PCF11 ASIC4 PHF23 DGKD WASL EIF2AK3 CHMP7 HAS1 FOXK2 HEY1 ABL2 PPP1R3D ANTXR2 TGFBR2 CD34 MMP14 IRX5 SIN3A TMEM200A FBXO42 SPTLC2 TMEM233 MN1 AGAP2 P4HA1 PDE5A SPTSSA AKAP8 MEF2D ASB2 TMPO INTS9 INHBE PFKFB3 VGLL3 HDAC5 SSR3 SRPK3 ALDH3A2 PPP1R3C SGMS2 KLHL21 C10orf88 PLEKHG3 NFKBIB AIF1L TET3 RHBDD2 PPP2R1B PIK3R3 ARMCX1 MAD2L1BP TEAD3 A2M APC COL20A1 TNRC6C CBX6 CABLES2 GOLGA2 CEP170B ARRDC4 SLC3A2 FOXO6 TJP1 CDKN2D IRF2BP1 DNAJC5 MRTFB AHRR YWHAG CEBPG NR4A2 NR1D1 TERF2IP TXLNB OSBPL6 ACTG1 ZSCAN29 PRKG1 EDA2R TTLL4 EZR SLC35F6 ADAMTS4 PGM2L1 MFSD12 TMUB1 TBC1D16 CHD4 CCN1 THRA CDKN2C SHISAL1 NCKAP5L HNRNPH1 CRTC3 AHNAK2 PWWP2B HMOX1 SYNE3 ARHGAP5 MACF1 GUK1 B4GALT1 BCOR TMEM120B RNF115 UBE2QL1 INHBB CBARP ATF5 PRDM2 INSYN2A CENPB FGFRL1 KDM7A SPEN NEK6 RIN2 BHLHE40 PM20D2 MAP7D1 FRMD6 RAPH1 GORASP1 ZBTB7B HOMER1 TMEM108 TOB2 NFYB TTC13 MPLKIP LRP12 EFNB1 CYTH1 JMJD6 VCL MAML1 ATF7 MAP3K14 MYOG ARHGEF40 HSPB8 TBC1D8 ETAA1 CAMK2A CASP9 AHSG CAV1 MAPDA RASSF3 KRAS C10orf71 ZHX3 CYTH3 TBC1D2 RABGAP1L MRPL10 RALA FRMD8 AHR JMY WNT5B FAM110B NUAK1 AMIGO2 MTHFR FBLIM1 MED9 DDAH2 SLC38A2 RHOBTB2 RIPOR2 MAPK6 PNPLA3 NECTIN2 PRDM1 FILIP1L RNF122 PLEKHA2 S1PR1 MYH8 CDC34 NHSL3 KLF6 KLF12 MDM2 KLHL26 ELF4 MRAS SIX4 PORCN RAB11FIP5 PLXNA1 CIRBP RPS6KA3 ANKRD50 MTCL2 PRNP RGS4 SRRM1 CAPN15 IL4R MYH7B FBXW7 LIMA1 FTSJ1 SNPH HMGCS1 RBPJ METRNL ANKRD28 NR4A1 UFD1 EXOG ATXN7L3 STMN3 USP22 ZNRF1 TBC1D2B SNAPC1 DNAJA1 ACBD3 FLVCR2 ACVR2A DCLRE1B MAP1S THAP11 WDR74 IRF2BP2 BAG1 RNF40 HMBOX1 CDR2 FAT4 TPM3 DNAJB4 KCTD11 DNAJB12 PLEKHO2 LTV1 LCA5 ACLY NOTCH1 SRSF6 CAVIN2 PLEKHA8 TJP2 HMGB2 FZD8 TRAF3IP2 MYOT CARS1 CCR7 SOCS5 TFEB LRP6 IPO5 DOK7 ASPNAT FOXN2 PRRG1 SIK2 RPP14 TMEM129 PTBP1 SEPTIN5 JPH1 PITPNB NCOR2 TRAF4 SYTL2 NHERF2 DHRS3 REEP4 PIGS UCK2 MICALL1 MAP3K11 RHOBTB1 NOCT SLC41A1 BMP8B VHL ERFE ATG9A NUP93 TGFBR1 NTHL1 COXFA4L2 ESYT2 ETS2 LRRC39 GPSM2 USP53 SHB NACC2 SLC6A6 ZNF589 SAMD4B BAIAP2 PHF12 IGHMBP2 GRK5 LMO4 TAB2 AHNAK NR4A3 RGS2 PBXIP1 STON2 SLC29A2 PITX2 KMT5C KNSTRN PITX1 TMEM100 KIF23 SIX1 SPART IRF1 CCDC51 THRB LGALS1 MLLT3 EIF1 TNFAIP1 CCNA2 SPTAN1 RBM12B MAPKBP1 SYNPO ANKRD27 OTUD1 NCOA3 CSNK1D GLT8D1 USF3 RNF220 PIK3CA VGLL2 CDV3 KPNA2 SLC2A1 CERK MAK16 UPF1 ARF6 PCGF3 BICD2 GALNT2 NLRP1 CTNNB1 SLC9A1 NUFIP2 FMNL1 PKD1 BNIP3L MEX3D ETV5 WDR81 STIM2 MFAP3L FUBP1 MYH2 RNF11 CTBP2 HELZ REV3L HSPA13 PPME1 PLAT PRPF4 ZFHX4 CDH15 EDC4 ATP6V0B ADGRG1 LAMA5 STT3A PDLIM4 IL6R EHD4 CCDC197 SETD1B RHPN2 MIOS RCOR1 FBXO34 TIMP2 FAM193B NTRK1 AKR1C1 FADS2 ATP6V1A HSD3B7 AVPI1 OGT HMGB3 TUT4 JUND LMCD1 NBN ANGPTL2 RELL1 PPP1R9B PMEPA1 ACSL3 TADA2B CBFA2T3 CD55 ZNF438 STXBP6 SRGAP2 PPP1R3A EPHB3 CRLF3 PRDM15 DNAJC16 YTHDF1 CREB3L2 EPS8 GSE1 TEAD4 MCF2L G0S2 MISP LRP5 RBM24 BCL3 SMAD3 DAGLA RRAD RAB20 HIC2 NEU1 L1CAM ARHGEF2 PDXDC1 IFFO1 AQR LIMD1 PEG10 ELF1 RBFOX2 FURIN KLF4 KIF3C TSC22D3 ITPRIP BCR INKA2 RNF181 GPER1 ASAP3 NFATC3 GPSM1 KIFC3 ENAH HOXA5 KDM2A PLXNB1 ZNF503 PPP2R3B ADPRS VPS37B DDX24 PXDN ZNF598 LOXL2 B4GALT5 ZHX2 MAFF RAB11FIP2 SHF ASXL2 TDG SHD RGS16 MSTN MAP3K7CL APAF1 PELI2 ZNF331 PDLIM5 FOXN3 BICRA BTG2 SLC2A3 PDE4D PIK3C2B DGCR8 CABLES1 STXBP3 MED30 NCS1 TSKU C2CD3 DUSP4 CAV3 CD82 IDI1 IL1R1 CCDC97 RHOBTB3 KCNJ2 FADS1 ATF3 TRIM55 DESI2 FHL1 BOK KLF3 CTNND1 AVL9 ARHGEF7 KLHL9 SYNPO2 DMBT1 SREBF1 SLC38A3 SNX9 SERPINF1 PLEKHO1 CENPL STX11 STK40 RCCD1 DAZAP1 STC2 NPTX1 HERPUD1 PIPOX SLC4A2 ETS1 MEX3C MADD FAM53C CTDSPL PDCD4 AGPAT2 TUBB2B TBX2 PDXP PGD BRD2 ZNF638 THBS2 GRAMD1B CLN6 CSNK1E TGFB1I1 TNFRSF10D CDC25B ELK1 VGLL4 GNAI2 OGDH FBXO30 MCL1 SLC39A14 GBP1 GTF2IRD1 KCNC1 PURB PPP2R5A ZNF624 PGF TAGLN
Column: 13073_2022_1036_MOESM10_ESM.xlsx-Muscle_ISOP-Gene

Genes (1612): ARPP21 ARID5A TRMT10C DDIT4L GNAZ ZBTB39 PMP22 IMPA2 SLC12A4 MAF RAP2A PHLPP2 ARHGAP29 EHMT2 WTIP MXRA5 HRAS LMO7 RFLNB MCL1 RIPOR1 ANTXR2 MAN2A1 ALAD SKI NNT PRKCI DLST CDK9 PRRG1 RIOK3 LRFN4 PTEN SDC3 DAB2 PLEKHG5 CLN8 MAP2K3 PDIA4 MB21D2 CRYAB GOLIM4 CAPN15 RAB21 BHLHE40 CLPTM1L CDK5R1 KSR1 FILIP1 SLC2A3 TGFB2 TTYH3 VGLL4 SH3BP4 FILIP1L RPL28 ITGB1BP2 PIK3C2B PCDH9 KLF10 VWA1 TRIM63 MSN IER2 ZNF362 AGTR1 G0S2 UXS1 BAG3 IRF2BP1 TSPYL1 SRC HBEGF CRIP2 ABCB9 ARHGEF2 UHRF1 AP2M1 DYRK2 ESPN RUNX1T1 SSX2IP MYO18B FAM20C EXOSC9 KRTAP1-5 RNF19B DLC1 ENC1 LARP6 CCDC197 DDI2 NLRP1 HAND2 KCTD15 ABHD5 FUBP1 NOTCH2 CRY2 ZBTB43 PMEPA1 RASL11B SEMA4C IDH3B CDC42EP2 IFFO1 ZC3H4 SLC20A1 PPP1R15A TNS3 STEAP3 DCN HOXA11 VASN CEBPD INHBA UBE2E3 SMARCD3 KCNIP3 PELI2 PRUNE2 MAP4K3 TET2 CLDN5 ATP10A AKIRIN2 ENG BAG2 JDP2 STK17B GPRC5B TRIM59 RNF139 ADAMTS4 EIF2AK3 HDAC9 CDON APAF1 PORCN FBXO32 TACC2 DNMT3A BBS10 RAPGEF5 CCDC8 PDXK CDCP1 SPSB1 ATG9A CHMP1B PLEKHF1 NDUFS2 CPEB2 KLHL24 CDCA4 TNFRSF19 MICALL1 RNF115 MYL3 RGS4 PXK TRAF3 HSPB7 LAMA5 JUNB SAMTOR MTSS1 AGPAT2 NHLH2 FAM110B GALNT2 CAMK2N1 FSCN1 NCS1 ID1 NDRG4 RAB40B RBM24 CLTCL1 CERK CBX8 STRADB SIAH1 SSH1 GMIP MLX WWTR1 PTCH1 ALCAM STX6 EFR3B ZNF281 FBXO30 DAPK3 FOSL2 GJA1 RALGDS LRRFIP1 ATP1A1 MAPK6 APC STN1 CYTH1 ACTA1 KIT NCOR2 VMP1 HIVEP1 HIF1A FLRT2 SLC25A28 RASSF3 DYNC1H1 TMSB10 LCA5 SYNGR2 ASAP3 PPP1R3C CHCHD10 STK38L KLF7 CHRNA9 TIMP3 GLCCI1 JAK1 KCNN3 ZNF704 CNN2 STAC3 VDR PITPNB KIF18A ZBTB42 GNPTAB DIDO1 SLC9A1 CCDC92 FOXK1 CRTC3 PLEKHH3 TRAF4 ANKRD28 PEG10 KLF11 TIAM1 TP53BP1 SLC1A4 BRF1 JADE1 SHISAL1 ATP13A3 MYF6 B3GALT2 OTUD1 GSE1 JUP NIBAN2 JMJD1C FRS2 COG2 FHOD1 KLF16 BTBD3 DMBT1 ITPKB TMEM102 PLCB3 ZMIZ1 MED13 KLF2 DCXR PURB VPS37B PPP1R9B ZBTB34 AP5B1 TMT1A EDN1 SIX1 THBS2 CD59 CUEDC1 MEPCE ZNF672 RHOQ RUBCNL CEMIP2 NDEL1 NCK2 DDN WIPF3 PAX8 SYNM COMP SGMS2 ACTG1 LIF HYOU1 FOXS1 GORASP1 SEMA7A OSBPL3 HNRNPAB COQ9 WDR20 DOK7 ATP8B1 MAP1A VEGFC RSBN1L NDRG1 WWC3 COL8A1 KCNJ11 AKR1C3 ZNF462 DDR2 CRTAP BNIP3L PPM1A AKAP12 RAB8B ZNF697 JPH2 UBL3 MSL1 RUNX2 GABARAPL1 GADD45B ANKRD1 SPSB4 NINJ1 RAB31 LGR4 ABCD1 MAT2B USP46 MVD RTL6 ZNF106 UBTD1 IWS1 TUFT1 PTK7 DYRK1B DENND5A PROX1 SLC26A2 TGFBR2 AP1AR DPY19L1 KMT5A SMAD3 UPP1 MYH7B SLC35E3 AJUBA LAMB1 ROCK1 NUPR1 AMMECR1L PDLIM4 SERTAD2 PIEZO1 BCL3 AQP1 SAP30 MCC TNFRSF1B LZTS1 NFATC1 NCKAP5L BTG1 RBM3 MIDEAS IRGQ OTUD7B STRN3 RGMB PDP1 CYBRD1 URB1 TMEM182 PWWP2A RNF126 ZSWIM4 EVI2A NDRG2 ZBTB2 NKX3-1 IL1RAP PM20D2 NFE2L1 CTDSPL ADAM10 GPC4 RALA ZHX2 B3GNT2 KCNB1 CREB3L1 NOAZFP TNS1 AHDC1 MDM4 ATP2A1 SMAD7 CDK6 UQCRH KCNS3 ANXA1 CTBP2 MSANTD3 TSPAN15 HMGCR TLE3 PPP1R27 RDH5 IFFO2 DNAJB1 TBX3 HEXIM1 ZNF827 PPP1R13B LASP1 TOB1 VGLL3 CDC42EP4 SRPK3 PDE4D KDM2A VAV2 NFIL3 FGF9 USP7 PLEKHM1 TGIF2 MOB2 CBX4 MYOD1 SRSF7 ARID1A ANKRD34A CCDC93 PLAT TOM1 MXD4 SIRPA SIK2 SC5D GLUL ZBTB1 DYRK1A CLCN3 YLPM1 PGM2L1 PTGER4 RAB30 TERF2IP PDGFRB COL12A1 ATP1B1 PITPNM2 SMG6 RASSF1 WNK1 ERN1 ASPNAT PKP2 PDLIM3 MSC TWIST1 LRRC58 CALM1 ADAMTS10 TXNIP ARL6IP5 STARD10 PCGF2 DLG5 BCR STXBP5 EHD1 PHOSPHO1 CDKN1A TIGD5 IRF2BPL ASS1 GALNT15 LIMA1 PPM1B ZMYM2 ATP2B1 SKP2 EEF1A2 ANK1 ULK1 MYH2 TGFB3 DDR1 FAT4 ANKH CCN2 RNF213 HSPG2 TET3 MEF2C CHAMP1 RDX PFKFB3 PTGFR TUBA1C CMTM3 ETV5 ZBTB18 HNRNPL HES6 AHR DDIT4 EYA1 HSD11B2 SAP30BP BLOC1S1 PPFIA4 DNAJA2 PVR SMURF1 KANK2 GADD45A HOXC11 LRRC8D MTURN ZCCHC14 CDK17 KNSTRN CBFB PPP1R3A SEMA3C SMAD4 GBP1 NEK7 MPLKIP MYADM THEMIS2 PXDC1 ANKS1A OSGIN1 PGF BRD1 FBXO34 DDIT3 LMCD1 TMEM87A MBP CRAMP1 CAPN7 EIF4H EPB41L1 FEM1C ZHX3 HEATR1 ATOSB ACKR2 DESI2 LOXL4 SPHK1 PEDS1 FOXO3 HMGB3 RIN2 MFSD12 ATP5F1B RUBCN CCNG2 KIF2A PLEKHA6 SPIN1 ZBTB7B DAB2IP POLDIP3 BAZ1A ARID4A CORO1C PRDM1 TFAP4 TNPO1 FZD9 TLR4 MFAP4 UPF1 CHST15 MBD4 RBSN INSR ABHD2 GZF1 TAB2 SRGAP2 DUSP26 ADGRE2 PCDHGC3 CLIP1 TAF4 SRSF3 PTMA C2CD2 KCMF1 SH3GLB1 AHNAK LRRC8A TMPO DACT1 TANK SMAD9 DNAJB5 PLEKHA4 CEBPG SYTL2 TSC22D3 FAM222A UNG KANK1 SERTAD1 JCAD LIMS1 SPRED1 IRF2BP2 CMTM4 ENO2 BMF MICALL2 CREB3L2 MTA3 LOXL2 SLC25A4 KLHL42 HNMT LCAT CALHM5 WBP2 CAB39 LRCH1 SERPINH1 PLXNA3 MDM2 RRAS2 CDC34 LRP1 SDHA HMBOX1 IPO7 TPM3 BOC ZIC1 CEBPB EBP CCDC146 SMARCB1 CKMT2 PODXL MAT2A HSPB8 MTHFR ABR SNX33 ACAA2 DUSP4 SIK1 TRIM38 TANC2 MSS51 MTMR12 INF2 PTK2 NR2F2 LIMK1 RASA2 SETD2 ENPP1 EIF4A3 ID2 ADRA2C TBC1D8 PGPEP1 LIMK2 LRCH4 TRIB1 TNIP1 CTCF MAP1B TAGLN2 SLC6A8 BCAR1 LPAR4 AXL PLPP3 NOTCH1 TRIM56 FAM131B JMJD6 ZC3H12A CILK1 FZD7 PHLDB2 CLDN14 PRPS1 GJC1 USP18 TSPYL4 RERE REST CACNA1H TMEM41B STAT2 CNOT6L STARD13 ITPRIP AKR1C2 RGS16 PGD TCF4 INSYN2A PHLDA1 ABHD4 ADGRB2 USP2 NKX3-2 GRB10 CCND3 ACOX3 FOS MLPH PDP2 BHLHE41 SMAP2 CHIC2 DUSP10 MYO1B ATP5F1A IST1 DVL3 TEAD3 METTL16 LSM14A PLPP1 MAFF CAV1 FNBP4 PREX1 BMP4 MLLT6 AGPAT3 ERRFI1 RCOR1 PLEKHG2 LSM14B HERPUD2 APC2 CMIP ST3GAL2 TFPI PIP4P1 IVNS1ABP MEF2D MACIR SH2D4A RBM38 RANBP2 KRT80 GDF6 ACVR2B FADS1 ZNF622 TBC1D2B LTBR RHOB ZNF592 HDAC5 SPRY2 PAQR4 CHMP6 CLCN5 ZFHX4 ZNF708 COL4A1 ITGB2 LONRF1 HOXC9 RREB1 LDB1 ZEB2 RYBP HMGXB3 KLF13 PRR16 HS6ST1 GDF15 FGF11 ARCN1 JADE3 UBR5 BDKRB2 PHLDB1 TFEB PTGER2 ZFHX3 PYGO1 HDAC7 LRATD1 VAPA ZBTB5 GTF2IRD1 INPP5K LPGAT1 MXD1 UQCRC2 DIXDC1 ID4 PSMG4 STING1 CCDC88A RRAD EPDR1 SNX30 NFKBIA SNX9 SDC4 FHL3 SIPA1L3 HERPUD1 DUSP1 DNTTIP1 MFAP3L SLC16A9 PRICKLE1 TMEM129 KDSR HDIP1 ABCA1 ENDOD1 PTPRF C10orf71 GPX8 FLVCR1 RRAGC ITPR2 KIF24 SLC7A11 STK40 CLDN4 DEGS1 ATP2A3 JOSD1 SLC7A5 MCU N4BP1 NEK6 SPIRE1 CSTF2T NCBP3 CPM CHRM4 GPRIN3 ADARB1 CXCR4 EGR2 CSRP1 KCTD5 FGFR3 IL6ST SGK1 MAPK7 MLLT1 SSBP3 WDR37 IER3 CDR2L VEZF1 MANBA FOXO1 RELT GNAI1 IGFBP5 MED30 SERTAD3 INKA2 KIF23 NR3C2 AGO2 TNRC6C RMI1 SH3GL1 NCALD MTHFD2 GAS1 ALDH1A1 PPP2R5B RAD23B KIF21A MYO10 E2F7 CYTH3 RRBP1 CBFA2T3 SRRM2 BMPR2 FOXP4 RASSF5 SKIL PAFAH1B1 SLC35E1 GATAD2B NRG1 KCTD11 COL25A1 IGFN1 RASD2 ABTB2 BMAL1 MAFG KITLG ZFP36 SETD7 ZNF507 CXXC5 MPRIP EPHA7 SLC20A2 IFI16 ADAM17 FHL1 PACSIN2 SHQ1 AXIN2 RAD21 WDR81 BAMBI MYH9 DR1 SMCO4 MCF2L ZSWIM6 TMSB4X ITSN2 F2R DLX1 CASS4 CBFA2T2 CDYL2 AUTS2 ZNF516 PRKAR2A UBE2J1 CTNND1 ARHGEF40 ATG14 SPRY1 NECTIN1 STT3B ARHGAP28 LUZP1 CAVIN2 UQCRC1 UBE2O TRAF3IP2 LANCL2 C1GALT1 POLM GCNT1 HEY1 TSKU LENG1 KLF5 NAP1L5 PTPDC1 UBC CSRNP1 PPP1R3D BCL2L11 DCBLD1 SLC66A2 SPECC1 FAM3C TNK2 TGFBR1 MAP3K4 FADS2 DENND2C IGSF8 MDH2 DDX17 TNFAIP8 ASB2 KIAA2013 POLR2A TRUB1 SPACA6 PIPOX FBXL6 CRLF1 VKORC1L1 DHCR24 SNRK PKD1 ARMCX1 CNOT12 ATG16L1 ING1 FOXN3 MICAL1 RAB11FIP5 ATP10D RCC2 KCNJ2 EEF2K MEGF10 ATP5MC1 PPARD NBPF10 DOLPP1 HMGB1 MYF5 SACK1G ASB5 ZNF468 NUAK1 HMGB2 STON2 OPRD1 HSPB1 TEX2 UTP25 CITED2 TCF7 EMP3 NOL9 NOCT ZZZ3 ARID2 CLMP DLX2 KIF3C MINDY2 FZR1 PLEKHG3 EML1 GOT1 ATP9A SLFN11 DLK2 MTCL2 BCL6 SHISA9 GPRC5A LIMD1 HOXC13 GOLGA7B ELF4 CDKN2B TMEM268 RSPRY1 NXPH4 HSPA12A PRKG1 TULP4 ARL4D HR XIRP2 PRRC2B SMC5 IL11 HMOX1 RNF168 CYLD DAAM1 CDYL TMEM171 CDKN1B PAPSS1 ZNF408 SELPLG PPP2R5A ANKRD13D PAPPA SLC16A3 AVL9 SCN5A DUSP8 DDAH2 SH2B3 ARL6IP1 CSGALNACT2 DENND5B MAFK DGKD PXDN COL3A1 ZNF608 ACSL1 DOCK6 BLOC1S2 FAT1 MBNL1 STK24 LRP5 PCDH18 ARHGEF7 NT5E KREMEN2 RNF24 CHST3 FZD8 PRNP BAIAP2 HS6ST2 XBP1 RAP2B NCKAP1 BCL7A MYO9B BICD2 PLEKHA1 ABCD3 LOX GUCD1 PPP1R18 CAV3 UCK2 EFNA2 TSHZ3 OARD1 CABLES1 FSTL3 PRICKLE2 PLOD2 FGF7 RAB11FIP1 PCSK9 SFT2D2 NGEF ELN TJAP1 SYDE1 ITPK1 ZNF267 ACVR1 HCN2 SLC25A25 CDK4 MED15 AGO4 PPARGC1A MYCL SH3PXD2A MTMR4 GNA13 CDKN1C ETS1 RARA AREL1 SLC19A2 FAM53B TTN TRAK2 TMEM200A ZNF217 IDI1 TUT7 PIGS ZNF787 ANKLE2 LEMD3 KDM2B ATP2B4 PAAF1 SCG2 TREX1 CACYBP HID1 DEK FRMD6 ITGA4 CARS1 RNF121 SLC7A1 POMT2 FBLIM1 PIK3R3 PPP1R13L UBE2Q2 EEIG1 CHD2 PDGFA GPSM2 MEX3D IKBKE PRKAG2 ID3 MRC2 DHRS3 ITGAV SMURF2 ITGA7 UAP1 H3-3B FAM193B RPL12 AMIGO2 UGCG ALYREF GIT1 IFIT5 SLC12A2 DIPK2A CYP26B1 EFHD1 OGFRL1 S1PR1 SNX21 SMTN AFAP1 FOXN2 DUSP3 DIO2 S100A2 ZNF821 TERT RIMOC1 ING5 IRS1 KDM6B VEGFA KANSL1 SNN DNAJB4 CARD10 PRMT6 FBLN5 FAM171A1 ATP6V0B CPT1A ARHGAP22 SEC24D AKAP9 AGAP3 CNN3 ARID3A ING2 SLC41A1 THY1 DIRAS1 GPSM1 FOXK2 ANKRD50 RGCC CLCF1 OGT HPS5 RGS3 SLC38A1 DUSP6 SAMD1 SLC6A6 FLNC IRF7 PTPN12 GPC6 DSP TCF12 ACLY INTS12 YTHDF1 SETD1B PITPNM3 PNMA1 ENAH FURIN RPS6KA3 TCP11L2 RASA3 RCE1 TJP2 GGA2 INHBB TYRO3 TXNRD1 SEPTIN4 MLXIP ISLR RCOR3 RASL10A CRACDL ZMYND8 HSPB3 BCOR VAMP1 NEDD4 IL6R TFG THBS1 AMOTL2 MSTN TGFB1 CRAT ST3GAL4 CAMKK1 MEGF6 ERBB3 PRMT2IP UBL4A SASH1 NACC2 EHD4 FAM171A2 ANGPTL7 ARK2N FGFRL1 ELAVL2 TBC1D10A PLS3 SSTR5 RTN4 SERPINE1 NR1D1 DKK1 ZNF385B TGIF1 TAF3 ACOT11 VGLL2 RRP1B NR4A1 HOXA10 ABL1 UACA HIVEP3 MAP3K2 RBMS1 SLC15A4 RABGAP1L ACADVL OXSR1 IQSEC1 CSF1 RAB33B CSRP2 SPEN NFIC ZNF556 FRK ZBTB38 GPATCH8 SYNPO2 CEP170B MED22 CDC42EP3 STIM2 RELL1 KLHL41 TM4SF1 ARHGEF3 WASL FLCN PLXNA2 TOB2 TNFRSF25 PAG1 SGMS1 TAMALIN CYB5B USP9X PIP4P2 PTPN14 ISCU PER2 RAB9A DCUN1D3 ELF1 CHD9 MAST3 EP400 LDLR MNT DAG1 SH3PXD2B ARID5B NIPAL4 HK2 JARID2 CAMSAP1 BDNF ZNF48 ATF4 EPC2 RUNX1 SOCS2 GAS2L1 TTC13 SWAP70 KLHL26 PYGL FHL2 SIPA1L2 PDGFB ZNF696 ARRDC4 PDZRN3 A4GALT FZD4 ERBIN AVPI1 TRIP10 SMG9 SIAH2 MN1 MYL2 DSE EDNRB SMAD1 MAK16 CAV2 KIAA0232 NCEH1 NEDD4L AKR1B1 CCDC97 STOM PRKAB2 GATA2 FAM217B BMPR1A SMAD6 TRPS1 PLK3 SYNPO RASD1 E2F8 SOS2 GHITM RAPGEF2 ITGB5 KRAS GAB2 BASP1 UNC5B MYPN PITPNA NAV3 RHOBTB1 ELOVL6 CSPG4 SLC16A2 MLYCD ATOSA AGGF1 NHERF2 FMNL1 CCDC80 TMC7 CSNK1A1 FOXO6 SNX18 TIFA SCAF11 RNF41 P4HA2 ETV1 PLEC SUN2 TPST2 DBN1 LRP4 COTL1 ARFGAP3 HK1 TMT1B IL21R PHF23 CTNS MYORG RAB3IP KAZN CDC42EP1 PDE5A STC2 ACAP1 RNF144B POLR1G KDM7A SGPL1 FOSB GATAD2A KLF6 NNMT NDUFS1 BACH1 PKP1 PPP4R2 IMP3 LMO3 KLHL25 HIP1R P4HA1 SNAI1 MYOT ZBTB4 ZNF44 TSC22D1 CBLB ELL2 BRD2 CAMK2G NGFR PLK2 PDLIM2 P4HA3 KIFC3 ALPK3 ZNF668 TET1 IL4R GLS HIC1 WWC2 PICALM TNFAIP6 ADGRG1 SLC12A7 SETDB2 INHBE LPAR1 SOX4 UBASH3B STK17A CSTF1 CORO7 ITGB8 BRD3 KCNJ15 DLL1 IDH1 CCND2 PTBP1 ACACB SLC29A1 AHNAK2 FST BEND7 FOXC2 PNPLA3 THBD SMOX NOG BBC3 SOCS3 B4GALT1 ARHGAP21 STAMBPL1 SALL2 GADD45G ANGPTL2 BCL2L1 ZBTB8A ZNF589 DUSP14 ARL4C KLHL21 NAV1 NFKBIZ LATS2 PNPLA2 SP4 JPH1 LZTS2 TBX15 RIN1 PSMD11 DYNLT1 TENM4 PIKFYVE BCAR3 WDTC1 NOD1 RUSC2 SYNJ2 NABP1 E2F3 SOCS7 EZR MYC PDLIM5 RBMXL1 GLIS2 SHB CERS2 PCDH7 UBTF KIAA1217 HNRNPA1 PDHA1 MAFA ABHD17B ST8SIA4 RICTOR PPFIBP1 PHRF1 USP53 LRRC8B PLAU CASZ1 MGAT1 MAP7D1
Column: 13073_2022_1036_MOESM10_ESM.xlsx-Muscle_LAUR-Gene

Genes (269): CDKN1B IGF2R FOXP4 FAT1 ZNF217 TNK2 ZNRF1 CREBBP NPLOC4 TLE3 OTOF DBN1 PPP1CB RPL22L1 IL6ST FGFRL1 C1R EIF4G1 ALB MYH9 CREBL2 JDP2 SCOC EP300 SPTAN1 MBNL1 CYCS LIMS1 ZCCHC14 MRC2 ADCY6 NFIC RARG SIX2 CAPZA2 CREBRF LRP5 NUAK1 MAP1A PAG1 SLC30A9 PPTC7 SCAF1 GPT2 ZBTB10 GTF3C1 B2M TNFAIP8 TEAD4 HSPG2 ARHGEF17 SCN4A ACIN1 PDCD4 CLK1 NCS1 RREB1 TGFBR2 MYO9B AGAP3 PNRC1 BCAR1 CCDC91 CREB3L1 NOTCH3 DYNC1H1 NFE2L2 RICTOR CNN2 FLNC PIK3C2B ZC3H12A FBXL3 RTL8C EIF1AX CRIP2 PRKG1 CDC25B TBC1D15 INF2 PHIP IRAK2 BZW1 STK17B FN1 GLIS2 ATXN2L LRP1 VTA1 NFKBIZ SPART BACH1 AK3 TRIM54 HERC2 CDK9 MEGF8 STAG2 NDST1 AHNAK2 SRPK3 ULK1 CPNE1 PREX1 CCDC90B COX7B MXRA5 VBP1 ATN1 B3GALT2 ABCA1 MAFA RRM2B WWTR1 TSPAN14 UBR4 PTAR1 TFPI CAPZA1 HSD17B12 ANKRD28 BCAP31 MSMO1 PIK3CA HSPA13 DYNLL1 CTBP1 BRF1 ACSM5 EHD2 AJUBA CST3 ENC1 PHOSPHO1 HBP1 S100A6 NUMA1 ZNF503 RXRA SYPL1 GABPA BCOR ZNF579 SNX4 WTAP LAMA5 MAP4 APOC1 NEK7 SRRM2 PRPF8 ARRDC3 BCR PIM1 SSR1 SEC16A GSN IRF1 SRRT TIFA CLU SSH1 MAP7D1 PLXNB1 THBS1 HMGCS1 MYO1E NAMPT NACC2 IFI16 ARID1A RANBP10 MYH8 CXCL1 TNPO1 IQGAP1 DAPK3 MME TAOK2 UBE4B POLR2A DKK1 CD59 RBM25 PLEC MDN1 FRMD6 NEDD9 EEA1 CAVIN2 COL1A1 RAB6A SAP130 TRAF4 RGS2 MIB1 DNAJB4 CPEB4 EIF2AK3 BTBD1 SRF EPHB4 ERBIN TBKBP1 TXNDC17 CDR2L RBPJ ARHGAP35 BTG1 DCAF13 AHDC1 OSTM1 GPSM1 TADA2B CALD1 PTGFR C1S HDAC9 SRCAP RAD21 CILK1 ZNF746 FEZ2 SETD1A IP6K3 YLPM1 YIPF5 PEG10 SUB1 ARFGAP1 PGRMC1 KITLG DMPK SDCBP CDKN2B MMP7 SERPINB1 TAF9 ITGB8 ACSL4 TWF1 HIF1A CDK5R1 MLLT6 MED4 PHLDB2 INSR PPP1R3C SOD2 RDH11 PLCG1 CEBPD RAB11FIP5 PPP1R10 TGIF1 NFKBIA JMJD1C MMP14 NFKB1 CAV1 UBE2O PKD1 RHBDL1 IRF2BP1 IQSEC1 STXBP3 NISCH RB1CC1 HUWE1
Column: 13073_2022_1036_MOESM10_ESM.xlsx-Muscle_LEPT-Gene

Genes (116): IGF2R B2M ARHGEF17 EEA1 TTYH3 ALB PTPN21 PPIG GTF2A1 MIS18BP1 RAD23B UBE2W ALPK3 CEP170B DYNC1H1 NAA50 SMAD3 REEP3 PTEN HSPA8 OTOF IRF2BP1 LRP1 OBSCN RAB9A EAPP PTPRU BCL3 MX1 TMEM14B BCOR RBM39 GOLM2 HIF1A H1-0 MIB1 TLN1 MYO18B PPP6R2 TLE3 SRRT MACF1 FASN TNPO1 MAP3K2 SUMO1 PKD1 FLCN GBF1 PPP1CB SUB1 CHD4 HERC5 SYNPO MYH9 SPTBN1 LAMA5 MDN1 PLEC RRM2B SREBF1 HNRNPL CBL PPTC7 IFIT3 IVNS1ABP EIF1AX CXCL12 DLK2 FAT1 RIGI TRRAP SEC16A SRCAP RDH11 SP100 PTP4A1 ARL5A SNX18 CDKN1C POP1 PPP4R1 IFIT1 HNRNPH3 HSPA1B SPTAN1 HUWE1 FLNC BTG2 NOTCH3 CCDC91 YTHDF2 TAF8 RAB6A MPRIP MAP1A DTX4 PRKDC PRPF8 YWHAG CTNND1 OAS1 PLCG1 NPLOC4 STX7 IFI16 AHNAK2 CYCS DLL1 INKA2 POLR2A EFHD2 ANKZF1 BTBD1 NOTCH1 NAMPT
Column: 13073_2022_1036_MOESM10_ESM.xlsx-Muscle_METF-Gene

Genes (1040): NFYA NOAZFP KMT2E TBX18 NOG SIAH2 RAB32 SH3GL1 ITPRID2 ARL4C SLC3A2 FZD4 IGFBP6 PTMS MED22 GNAZ EFNB2 BTD ANKRD1 FOXO3 ZC3H4 SYNPO2 CDR2 DLL1 G0S2 PALLD CREB3L1 KIAA1549 BCL3 UBE2J1 VEZT ANKRD13D PLEKHH3 MAP3K7CL BPGM TBL2 CNP RIMOC1 IVNS1ABP MTSS2 PPP1R15A ARC RTKN CTDSP1 INHBA MAFG PURB ZBTB38 RCAN1 ARL4D NUP50 DYRK2 TRIM8 CAV3 BCAR1 SETD1B ATG13 KIF2A SPRY2 PLEKHA6 NFATC3 ALDH3A2 MICAL1 KIF1B ANKRD52 LRIG1 KANK2 SEMA3F THBS1 CAB39 PLEKHM1 MTMR12 RGS3 TGFBR2 TMEM88 PLAT SLC20A1 SGK1 SWAP70 MKNK2 DENND6A EPDR1 MPRIP SOCS1 FAM193B ADCY9 ZNF503 HMGCR HDAC9 PIM1 SAMD1 TMEM25 MET KLHL24 FAM217B SFPQ PPARGC1A TRIB2 LAPTM5 INHBB SAP30 ASB2 ZNF746 UBE2H IQGAP1 MAP1B PPRC1 WDR5 HPCAL1 ZNF579 LIFR TBC1D2B B3GALT2 LRP5 GPX4 RNF38 FLNB TRAF4 ZC3H12A CLIC1 RYBP MYO1C FBXW5 SH2B2 RABGGTB CNOT12 PLK2 CDR2L RHOBTB1 PIK3CA ARMCX2 RTN4R CHD9 ACVR2A IRS1 EGLN3 CIAO2B EPHA4 CXXC5 ARID5A MAP1A CHST15 CDKN2C ENAH JUND ADGRG1 GJC1 FLNA MNT HERPUD1 UGCG MTA2 DPP4 CDC42EP1 ACTB ABL1 ANTXR2 ACTN1 HERC1 GDPD5 EIF4G1 B4GALT1 CCDC9 BRD4 RABGAP1 KIT TP53BP2 ANKRD13A NOTCH1 BCR SPTBN5 SERPINH1 SYNPO EAF1 RND3 DKK1 CHD3 SUN2 MYBL1 ATP13A3 RBM12 KLF6 NRIP1 MARCHF3 HNRNPU PNPLA2 GORAB KLF4 ODC1 WEE1 THY1 CDC42EP4 STK24 LRRC8B ACSL3 KCNJ15 GPSM1 TGFB3 NFKB1 BTG2 HEYL CDKN2B SKP2 RUNX1T1 KCTD10 CBX6 PCBP4 TGFB2 SELPLG RNF182 BDKRB2 STING1 ARCN1 LZTFL1 HLX PXDC1 AGAP3 RASD1 OGT NUMBL HS1BP3 MYADM RBFOX2 PDGFA TERT KIRREL1 ANKS1A RBPJ MAT2A PPM1D PROX1 CLPTM1L CCDC62 TCF4 TMEM86A PHC2 ZNRF1 CEMIP2 CRNKL1 GOLPH3 CHST3 CSNK1D CEBPB DHRS3 ATXN7L3 ZMIZ2 UBC BCL6 ENC1 DUSP8 SEMA7A PITX2 DUSP7 ARHGAP23 PLEKHF1 ARX USF3 SLC12A7 NET1 SHROOM3 TLR5 AMER1 LRRC8A BCL2L1 TGFB1I1 GNAI1 CARD10 ARHGAP1 BMF TGFB1 HMGA2 CAV2 PKD1 ZFHX4 ACTA2 TRIM47 GAREM1 PIPOX RHOBTB2 LARP1 BCL7A SRCAP DAPK2 UBAP1 CRABP2 PEG10 TGFBR1 TRIP6 CDH15 METAP2 RCSD1 KLHL40 SLC2A5 SACS ALDH3B1 KCNE4 KLF16 HAND2 CDYL CNN2 NANP MTUS1 GSE1 ABCA1 MRAS ZIC1 HCFC1 POLR2A BASP1 MARCKS INSYN2A DSTYK NDEL1 TSC22D2 PLEC SLC7A1 TMBIM1 KIAA0232 RUSC2 ALDH1B1 KCTD5 TLE4 CAND1 MSN TIGD5 SAMD4B DAPK3 PLK3 CERK ETV1 SMOX KANSL3 SIRT7 ABTB2 MVD RCHY1 EPHB3 LRATD1 FBXL3 MYLK2 MINDY2 LMCD1 TRIM35 CDKN1A ISCU HIC1 HAP1 GGA2 RNF122 CAVIN2 RNF19B NOCT TFE3 HK2 ADGRE2 MCL1 A2M LRRC41 TXNIP ABHD4 NR1H3 SPTAN1 IL4R ASB6 VDR ASAP2 DPYSL2 ARL10 THRSP WNT2B GPRC5A CSF1 RNF10 KCNB1 GDF6 ACOT11 CBX2 SPRED2 VEZF1 PTPRE HIVEP1 HEY1 MTMR4 DDN RARG R3HCC1L ACTC1 CDK5R1 PTCH1 WWTR1 AKR1C2 MBP PTGDS CCNG1 MID1IP1 INSIG1 GDF15 MEPCE CCDC88A PTPN21 SLC2A3 AMOTL1 SIPA1L2 GOLGA3 TJP2 HERPUD2 PRR5 TRIB1 ABCB9 CTDSPL JAM3 HNRNPA0 IRF1 KRT31 FGD6 MTHFR SPSB1 HBEGF HSPA1A BCL2L11 ATF4 DDAH1 WDR6 MYH1 SH3BP4 NKX3-1 SLAIN2 JAG2 KCNS3 HAS2 ITGA7 KCNN3 DNAJB9 MAN2A1 LCAT NRP1 GPRIN1 SREBF1 JUN ACBD3 CCND3 UHRF2 ITPKC ARF6 ARSJ DHCR24 DR1 P4HA3 RHEB MTSS1 SEC16A MACIR SLC7A5 PTGIS ITGA4 NCOR2 ZNF696 GPX3 KLHL9 FGF5 CKAP4 KLF2 CAVIN4 URB1 LPAR4 TXNRD1 KITLG CREBBP DEPDC7 FMNL1 SDC4 SRSF6 LAMA5 SCN5A CNN3 IGFBP3 LZTS2 MEF2C FAXDC2 CIC KCNQ4 CDC42EP3 RAB35 MGAT1 BAHD1 GBP1 DUSP5 RUNX1 RAB3IL1 BRD2 FBXW7 HMGB2 SHD DDX27 JUNB RRAS2 C1orf198 LIPE PZP TRPS1 IFT52 FSCN1 ZNF703 KCTD12 SSH1 NAB2 SERBP1 TUBA4A BMP1 PCGF3 NFKBIE SCD MYF5 UBE2D1 UBASH3B KCTD11 SNN SCRN1 TMEM131L SLC25A25 FERMT2 ELOVL5 MAF TGIF1 KDM6B SH3BP1 CHSY1 VEGFA GRAMD1B IRF2BP2 LBH FOXP1 SMAD1 LGR4 NFIC PPP1R18 SLC12A2 SYDE1 NR2C1 RFTN1 PITX3 TNRC18 KRTAP1-5 DDIT4 NRBF2 PIK3CD FAT4 CUL4B CTDSP2 IPO13 SMAD3 MACF1 TESK1 STK17B ATG16L1 MFHAS1 NFYB CCDC197 STAM LRCH1 HTRA3 FGFR4 EHD4 SKIL ZMIZ1 PTPN14 PGBD5 PCDH7 FHL2 FRMD3 OXSR1 AJUBA LIMK1 ADAM17 CCND1 TSPAN14 GIT1 ACTG1 BRD3 CASZ1 ASB5 PRMT2IP BAG3 KCNF1 UBA2 PPP1R37 TUBB4B KCNC4 PLXND1 TLE3 RGS2 UHRF1 ELL2 CHD7 DYNLL2 PPP4R1 MAPK7 GAS2L1 CHD1 TWIST1 TNFAIP1 SIRAL1 DGKD PDP2 SDC1 PHF23 ZBTB43 ANKRD50 TRIM72 TEX2 TEAD4 TIMP2 CTSA KIFC3 HMGA1 VSIR SLC2A1 TRMT1L ERBB3 UBTF IP6K3 RGMB CALM2 CTBP2 SUCO FAM110B SAV1 SERTAD1 CCDC90B CBL CYP1B1 DIPK2A DOK3 MEX3C ZHX2 COL3A1 NFIL3 RARB NEDD4 IRS2 EHD2 LOXL2 LMNA WDFY2 PLCG1 JARID2 DNAJB5 USP53 PDE5A RALA CDON RREB1 ASAP3 FLII CYBRD1 ACSL4 CDK6 TENT5A MARCKSL1 ALAS1 ANKRD28 ZNF408 GAS1 DMBT1 AMOTL2 BACH1 PANX1 SIPA1 DENND2B CTNNB1 LMO7 LIMS1 SETD7 TOP1 ADRB2 STAMBPL1 UPP1 ITPK1 ADD3 FST CAV1 GNE SYNC IFFO1 SMAD6 INTS6 RBM24 CLIC4 FOSL2 SERPINB1 TET3 PTGFR DUSP6 PER2 ZNF668 HOXC13 ENG TPRN PDGFC ARID5B SSH2 INTS12 MAP3K14 PM20D2 JADE1 KNSTRN TENT5B ACSL1 TNIP1 NRP2 SLC39A13 ATP6V1A CCAR1 ZC3HAV1L PRKCD KLHL26 HES4 SMG6 CYB561A3 ZFP36L2 MT2A PPP2R3C PCDHGC3 ADAMTS1 PLPP3 RIN1 AOPEP OTUD3 MAP1S DDI2 TAGLN PVR CLK1 SLFN5 ARHGAP29 TRIM55 ANKRD10 NACC1 PLEKHO1 TNS3 PTGES LMTK2 SRF SYNJ2 ABHD12 CLDN5 PROSER2 SNAI2 INHBE TEP1 A4GALT PML THBD NR2F1 BHLHE40 CD28 BLTP3A TPRA1 FAP NCDN APOL2 TEAD3 APAF1 SLK ABHD17B SLC7A11 CRTC3 LTBP3 HMOX1 GNB2 DUSP1 HS6ST1 SNX33 TAF5L DUSP14 MCU AKAP13 POR BIN3 REV3L TXLNA TBX3 RASD2 ACIN1 SLC35B1 PAPPA CCNG2 METRNL TFPI ABL2 SF1 ATP1A2 IRF7 PLEKHA2 CPT1A PLAU PALM2AKAP2 SYNE1 SNX18 TFAP2A PLIN3 ZNF217 ZNRF3 IFT81 ITPKB NAV1 LIMK2 IL6R HIVEP3 PEDS1 NPEPPS NIPAL4 RALGPS2 RUBCN PPP1R9B RALGDS CRK SLC35F6 GEM CYTH3 KCNJ11 PRR16 MN1 KCNJ2 ZNF442 FOXO1 ARHGAP18 TLNRD1 RASSF9 PPM1L OTUD1 SERPINB6 FAM13C LSM11 GLUL PCGF2 BMP4 NFATC1 RIN2 MYO10 HERC2 PISD ISLR FBXO30 ATP6V1C1 TRIM63 LATS2 ELL PDXK PALD1 RBMXL1 CBARP NFE2L2 JUP COL5A2 SPRED1 MYCL ETS1 SERTAD3 CDK8 FBXO32 ENDOD1 DAAM2 TMCC2 CDC25B AHNAK2 SIX2 AEBP2 DYNC1H1 EP300 GFRA1 ATP2B1 NR3C1 SLC29A1 HUWE1 FAM20C GFPT2 AHSG RNF139 RBM18 DAB2 TUFT1 UAP1L1 RAD23B TGM2 SHISAL1 AVL9 SPTB ARHGAP22 ERRFI1 CDH23 NFE2L1 MYORG PIP4P1 ARL13B ZBTB4 OTUD7B RPS6KA3 CCR7 RABGAP1L JOSD1 ZNF335 DCAF15 GALNT15 HAPLN3 MSC ZYX MARCHF5 NNMT CAVIN1 MRC2 AHCYL1 FAT1 HSPA2 TBC1D24 ATF3 SERPINB9 KIAA1217 GRAMD2B RIOK3 WASF2 PDGFB GYPC UPF1 CLCN5 ARVCF KLF3 GUCD1 MPLKIP TICAM1 SLC7A8 ZBTB18 ZBTB33 CTSL MICALL1 SPSB4 SIX1 TMSB4X STX1A TBC1D10B TAF1B PRKAG2 MIDEAS PNMA1 PNPLA3 AMD1 PLXNB2 IRF2BPL FOXS1 HPS6 TACC1 CDK5 PXN KLF5 PLEKHF2 CAMSAP1 ZBTB7A PLEKHO2 NABP1 GPRIN3 DOK7 JAG1 LPAR1 TPX2 LONRF1 WDR1 HMGCS1 GTF3C1 RAP2B TNFRSF25 NCKAP5L IGF1 CNKSR3 SLC30A1 ZFAND5 KIF23 AHNAK RHBDF2 ID3 DNAJB12 TOB1 USP22 CYGB GPRC5B PRRC2A ATOSB PCDH19 NOTCH2 CPEB4 RNF152 TET1 RGS4 EPHA2 PPP1R10 GATA2 LETM1 CHIC2 VGLL2 BRPF3 AFAP1 FBXL2 VGLL3 DTX4 DUSP10 KLF12 PSAT1 AHR RB1CC1 AKAP12 RGCC PLXNA3 TBX2 SLC38A2 LRRC42 PLIN2 CHRNG SOX9 NOP56 KCTD7 MYPN ERF TNK2 AMIGO2 DLC1 STIM2 USP24 WSB2 ZFP36 PGF IRF2BP1 GPC4 TIMP3 PRPF8 NKX3-2 ZFP36L1 GADD45G SASH1 SEPTIN4 GDNF CITED2
Column: 13073_2022_1036_MOESM10_ESM.xlsx-Muscle_RETA-Gene

Paper: PMC8925074 (part 10 of 11)
